Paper: PMC7966775
Source: Rummagene, which extracts columns of genes from supplementary tables. Genes are given as human symbols even where the study used another organism, and not in the table's order.

Column: 41467_2021_21754_MOESM11_ESM.xlsx-Thb_substrates-Gene_name
Caption: space, substrate candidates for specific proteases (Fig. 6a). We used as a reference the 71**8**  Supplementary Data 8
Genes (288): A1BG, A2M, ACE, ACE2, ACP3, ADA2, ADAMTS13, ADGRG1, ADIPOQ, ADM, AFM, AFP, AGT, AHSG, AMBP, AMH, ANGPTL1, ANGPTL2, ANGPTL3, ANGPTL4, ANGPTL6, ANXA2, APOB, APOF, APOH, APOL1, APOM, ART4, ATRN, AZGP1, AZU1, BCHE, BGLAP, BMP10, BMP6, BTD, C1QA, C1QB, C1QC, C1QTNF1, C1QTNF3, C1QTNF5, C1R, C1RL, C2, C3, C4BPA, C5, C6, C7, C8A, C8B, C8G, C9, CCDC126, CCN3, CD14, CD163, CD40, CD55, CD6, CETP, CFB, CFD, CFH, CFHR1, CFHR3, CFHR5, CFI, CFP, CHI3L1, CHIT1, CLU, COLEC10, COLEC11, CP, CPB2, CPN1, CPN2, CPQ, CREG1, CRP, CSF1, CSF2RA, CTSB, CTSW, CXCL16, EBI3, EGFR, ELANE, ENTPD5, ENTPD6, ERAP2, ERVMER34-1, F10, F11, F12, F13A1, F13B, F2, F5, F7, F8, F9, FAM3B, FAP, FCER2, FCGR3A, FCMR, FCN1, FCN2, FCN3, FCRL5, FETUB, FGA, FGB, FGFBP2, FGL1, FLT1, FOLR1, FOLR2, FOLR3, FST, FUCA2, GAS6, GDF11, GDF15, GDF2, GH1, GHR, GHRL, GPI, GPLD1, GRN, GSN, HABP2, HAMP, HGFAC, HP, HPR, HRG, HTRA1, HYAL1, IFNAR2, IGF1, IGF2, IGFALS, IGFBP1, IGFBP2, IGFBP3, IGFBP5, IGFBP7, IGLL1, IGLL5, IL16, IL18BP, IL1R1, IL1R2, IL1RAP, IL33R, IL4R, IL6ST, INHBA, INHBC, INHBE, ITIH1, ITIH2, ITIH3, ITIH4, JAM3, JCHAIN, KNG1, LBP, LCAT, LEAP2, LECT2, LEPR, LGALS3, LGALS3BP, LILRA2, LIPC, LIPG, LPL, LRG1, LYZ, MAN2B2, MASP1, MASP2, MBL2, MDK, MET, MFGE8, MIF, MMP9, MYDGF, NAMPT, NAXE, NELL2, NPPA, NPTX2, NUCB1, OIT3, ORM1, PCSK1N, PCSK9, PDGFA, PDGFB, PDGFD, PF4V1, PGLYRP1, PGLYRP2, PI16, PKDCC, PLA2G2A, PLA2G7, PLA2R1, PLAT, PLAU, PLG, PLTP, PON1, PON2, PON3, PPIA, PPIB, PRL, PROC, PROS1, PROZ, PRSS23, PRTN3, PTX3, RARRES2, RETN, RNASE2, RNASET2, SAA2, SCG2, SCG5, SCUBE1, SCUBE2, SCUBE3, SEMA3F, SEMA3G, SERPINA11, SERPINA3, SERPINC1, SERPIND1, SERPINE1, SERPINF1, SERPINF2, SERPING1, SHBG, SLAMF1, SLPI, SMPD1, SMPDL3B, SOD3, SPARC, SPINT1, SPOCK2, SPON1, SPON2, SPP1, SPP2, ST6GAL1, TCN1, TCN2, TF, TFPI, TFRC, TGFB1, TGFBI, TGFBR3, THSD7A, TIMP1, TNFRSF1B, TNFSF13, TNFSF13B, VCAN, VEGFC, VEGFD, VGF, VMO1, VTN, VWF, XYLT1, XYLT2

Column: 41467_2021_21754_MOESM11_ESM.xlsx-FVII_substrates-Gene_name
Caption: space, substrate candidates for specific proteases (Fig. 6a). We used as a reference the 71**8**  Supplementary Data 8
Genes (267): A1BG, A2M, ACE, ACE2, ACP3, ADA2, ADAMTS13, ADGRG1, ADIPOQ, ADM, AFM, AFP, AGT, AHSG, AMBP, AMH, ANGPT2, ANGPTL2, ANGPTL3, ANGPTL4, ANGPTL6, ANGPTL8, ANXA2, APOB, APOF, APOH, APOL1, APOM, ATRN, AZGP1, AZU1, BMP10, BMP6, BTD, C16orf89, C1QA, C1QB, C1QTNF1, C1QTNF3, C1QTNF5, C1R, C1S, C2, C3, C4BPA, C5, C6, C7, C8A, C8G, C9, CCDC126, CCL16, CCN3, CD163, CD40, CD5L, CD6, CETP, CFB, CFD, CFH, CFHR2, CFHR4, CFHR5, CFI, CFP, CHI3L1, CHI3L2, CLU, COLEC10, COLEC11, CP, CPB2, CPN1, CPN2, CPQ, CRELD2, CSF1, CSF2RA, CST7, CTSB, CTSD, CTSW, EGFR, ELANE, ENTPD5, ENTPD6, ERAP1, ERAP2, ERVMER34-1, F11, F12, F13A1, F2, F5, F7, F8, F9, FAM3B, FAP, FAS, FCER2, FCGR3A, FCMR, FCRL5, FETUB, FGA, FGB, FGL2, FLT1, FOLR2, FOLR3, FST, FSTL1, GAS6, GDF11, GDF15, GDF2, GH1, GHR, GHRL, GPLD1, GRN, GSN, HABP2, HAMP, HGFAC, HP, HPR, HRG, HTRA1, HYAL1, IFNAR2, IGF1, IGF2, IGFALS, IGFBP1, IGFBP3, IGFBP6, IGFBP7, IGLL1, IL16, IL18BP, IL1R1, IL1RAP, IL33R, IL4R, IL6ST, INHBA, INHBC, INHBE, ITIH1, ITIH2, ITIH3, ITIH4, JCHAIN, KLKB1, KNG1, LBP, LCAT, LEP, LEPR, LGALS3, LGALS3BP, LILRA2, LIPC, LPL, LRG1, LYZ, MAN2B2, MASP1, MASP2, MBL2, MET, MFGE8, MIF, MMP9, MYDGF, MZB1, NAMPT, NAXE, NELL2, NPPA, NPTX2, NUCB1, OIT3, ORM1, PCSK1N, PCSK9, PDGFA, PDGFB, PDGFD, PGLYRP1, PGLYRP2, PI16, PKDCC, PLA2G7, PLA2R1, PLAT, PLAU, PLG, PLTP, PON3, PPIA, PRL, PROC, PROS1, PROZ, PRSS23, PRTN3, PTN, PTX3, RARRES2, RBP4, RETN, SAA2, SCG2, SCG5, SCUBE1, SCUBE2, SCUBE3, SDC1, SEMA3F, SEMA3G, SERPINA10, SERPINA11, SERPINA3, SERPINA4, SERPINA5, SERPINC1, SERPIND1, SERPINE1, SERPINF1, SERPINF2, SERPING1, SHBG, SLAMF1, SMPD1, SMPDL3B, SOD3, SPARC, SPINT1, SPOCK2, SPON1, SPON2, SPP1, ST6GAL1, TCN1, TCN2, TF, TFRC, TGFB1, TGFBI, THSD7A, TIMP1, TNFRSF1B, TNFSF13, TNFSF13B, VCAN, VEGFC, VEGFD, VGF, VTN, VWF, XYLT1, XYLT2

Column: 41467_2021_21754_MOESM11_ESM.xlsx-FIX_substrates-Gene_name
Caption: space, substrate candidates for specific proteases (Fig. 6a). We used as a reference the 71**8**  Supplementary Data 8
Genes (276): A1BG, A2M, ACE, ACE2, ACP3, ADA2, ADGRG1, ADIPOQ, ADM, AFM, AFP, AGT, AHSG, AMH, ANGPT2, ANGPTL1, ANGPTL2, ANGPTL3, ANGPTL4, ANGPTL6, ANGPTL8, ANXA2, APOB, APOC4, APOD, APOE, APOF, APOL1, APOM, ATRN, AZGP1, AZU1, BCHE, BMP10, BMP6, BTD, C1QB, C1QC, C1QTNF1, C1QTNF3, C1R, C1RL, C1S, C2, C3, C4BPA, C5, C6, C7, C8A, C8B, C8G, C9, CCDC126, CCL21, CCN3, CD14, CD163, CD40, CD6, CFB, CFD, CFH, CFHR1, CFHR3, CFHR4, CFHR5, CFI, CHI3L1, CHI3L2, CHIT1, CLEC3B, CLU, COLEC10, COLEC11, CP, CPB2, CPN1, CPN2, CPQ, CREG1, CRHBP, CSF1, CSF2RA, CST3, CTSB, CTSW, EGFR, ELANE, ENTPD6, ERAP1, ERAP2, ERVMER34-1, F10, F12, F13A1, F13B, F2, F5, F7, F8, F9, FAM177A1, FAM3B, FAS, FCER2, FCGR3A, FCMR, FCN1, FCN2, FCN3, FCRL5, FETUB, FGA, FGB, FGG, FGL1, FGL2, FLT1, FOLR3, FST, FSTL1, FUCA2, GAS6, GDF11, GDF15, GDF2, GHRL, GPI, GPLD1, GRN, GSN, HAMP, HGFAC, HP, HPX, HRG, HTRA1, HYAL1, IFNAR2, IGF1, IGF2, IGFALS, IGFBP1, IGFBP3, IGFBP5, IGFBP6, IGLL1, IGLL5, IL16, IL18BP, IL1R2, IL1RAP, IL33R, IL4R, IL6ST, INHBA, INHBC, INHBE, ITIH1, ITIH2, ITIH3, ITIH4, JCHAIN, KNG1, LBP, LCAT, LEAP2, LEPR, LGALS3, LGALS3BP, LILRA2, LIPC, LIPG, LPL, LRG1, LY86, LY96, MAN2B2, MASP1, MASP2, MBL2, MDK, MET, MFGE8, MGP, MIF, MMP9, MZB1, NAMPT, NAXE, NELL2, NPPA, NPTX2, NUCB1, ORM1, ORM2, PCSK1N, PCSK9, PDGFA, PDGFB, PDGFD, PF4V1, PGLYRP1, PGLYRP2, PI16, PKDCC, PLA2G7, PLA2R1, PLAT, PLAU, PLG, PLTP, PON1, PON2, PON3, PPIA, PROC, PROS1, PROZ, PRSS23, PRTN3, PTN, PTX3, RARRES2, RETN, SAA2, SCG2, SCG5, SCUBE1, SCUBE2, SCUBE3, SDC1, SEMA3F, SEMA3G, SERPINA11, SERPINA3, SERPINA4, SERPINA5, SERPINA7, SERPINC1, SERPIND1, SERPINE1, SERPINF1, SERPINF2, SERPING1, SHBG, SLAMF1, SMPD1, SOD3, SPARC, SPINT1, SPON1, SPON2, SPP1, SPP2, ST6GAL1, TCN2, TF, TFRC, TGFB1, TGFBI, TGFBR3, THSD7A, TIMP1, TNFRSF1B, TNFSF13, VCAN, VEGFC, VEGFD, VGF, VMO1, VTN, VWF, XYLT1, XYLT2

Column: 41467_2021_21754_MOESM11_ESM.xlsx-FX_substrates-Gene_name
Caption: space, substrate candidates for specific proteases (Fig. 6a). We used as a reference the 71**8**  Supplementary Data 8
Genes (269): A1BG, A2M, ACE, ACE2, ADA2, ADGRG1, ADIPOQ, ADM, AFM, AFP, AGT, AHSG, AMBP, AMH, ANG, ANGPT2, ANGPTL1, ANGPTL2, ANGPTL3, ANGPTL4, ANGPTL8, ANXA2, APOB, APOC1, APOD, APOF, APOH, APOL1, ATRN, AZGP1, AZU1, BCHE, BMP10, BMP6, BTD, C16orf89, C1QA, C1QB, C1QTNF1, C1QTNF5, C1R, C1RL, C1S, C2, C3, C4BPA, C5, C6, C7, C8A, C9, CCN3, CD163, CD40, CD55, CD5L, CD6, CETP, CFB, CFD, CFH, CFHR2, CFHR3, CFHR4, CFHR5, CFP, CHI3L1, CHI3L2, CHIT1, CLEC3B, CLU, COLEC10, COLEC11, CP, CPB2, CPN1, CPN2, CPQ, CREG1, CSF1, CSF2RA, CST3, CTSB, CTSW, CXCL16, EBI3, EGFR, ELANE, ENTPD6, ERAP1, ERAP2, ERVMER34-1, F10, F11, F12, F13A1, F13B, F2, F5, F7, F8, F9, FAM177A1, FAM3B, FAP, FAS, FCER2, FCGR3A, FCMR, FCN1, FCN3, FCRL5, FGA, FGB, FGG, FGL1, FGL2, FLT1, FOLR1, FOLR2, FOLR3, FST, FSTL1, FUCA2, GAS6, GDF15, GDF2, GH1, GHRL, GPI, GPLD1, GRN, GSN, HAMP, HGFAC, HP, HRG, HTRA1, IGF1, IGF2, IGFALS, IGFBP2, IGFBP3, IGFBP5, IGFBP6, IGFBP7, IGLL1, IGLL5, IL16, IL1R1, IL1R2, IL1RAP, IL33R, IL4R, IL6ST, INHBA, INHBC, INHBE, ITIH1, ITIH2, ITIH3, ITIH4, JAM3, JCHAIN, KLKB1, KNG1, LBP, LEAP2, LEPR, LGALS3, LGALS3BP, LIPC, LIPG, LPL, LRG1, LY86, MAN2B2, MASP1, MASP2, MDK, MET, MFGE8, MGP, MIF, MMP9, MZB1, NAMPT, NAXE, NELL2, NPTX2, NUCB1, ORM1, PCSK1N, PCSK9, PDGFA, PDGFB, PDGFD, PGLYRP2, PI16, PKDCC, PLA2G2A, PLA2G7, PLA2R1, PLAT, PLG, PLTP, PON2, PON3, PPIA, PRL, PROC, PROS1, PROZ, PRSS23, PRTN3, PTX3, RARRES2, RBP4, RETN, SAA2, SCG2, SCG5, SCUBE1, SCUBE2, SCUBE3, SDC1, SEMA3F, SEMA3G, SERPINA1, SERPINA10, SERPINA11, SERPINA3, SERPINA6, SERPINC1, SERPIND1, SERPINE1, SERPINF1, SERPINF2, SERPING1, SMPD1, SMPDL3B, SOD3, SPINT1, SPON1, SPON2, SPP2, ST6GAL1, TCN1, TCN2, TF, TFPI, TFRC, TGFB1, TGFBI, TGFBR3, THSD7A, TNFAIP6, TNFRSF1A, TNFRSF1B, TNFSF13, VCAN, VEGFC, VEGFD, VGF, VMO1, VTN, VWF, XYLT1, XYLT2

Column: 41467_2021_21754_MOESM11_ESM.xlsx-FXI_substrates-Gene_name
Caption: space, substrate candidates for specific proteases (Fig. 6a). We used as a reference the 71**8**  Supplementary Data 8
Genes (264): A1BG, A2M, ACE, ACE2, ACP3, ADA2, ADAMTS13, ADGRG1, ADIPOQ, ADM, AFM, AFP, AGT, AHSG, AMBP, ANGPT2, ANGPTL1, ANGPTL2, ANGPTL3, ANGPTL4, ANGPTL6, APOA5, APOB, APOF, APOH, APOL1, APOM, ART4, ATRN, AZGP1, BCHE, BMP10, BTD, C16orf89, C1QA, C1QB, C1QC, C1QTNF1, C1QTNF5, C1R, C1RL, C1S, C2, C3, C4BPA, C5, C6, C7, C8A, C8B, C8G, C9, CCDC126, CCL16, CCL23, CCN3, CD40, CD5L, CD6, CETP, CFB, CFD, CFH, CFHR1, CFHR2, CFHR3, CFHR4, CFHR5, CFI, CHI3L1, CLEC3B, CLU, COLEC10, COLEC11, CP, CPN1, CPN2, CPQ, CSF1, CSF2RA, CTSW, CXCL16, EFNA1, EGFR, ELANE, ENTPD5, ENTPD6, ERAP1, ERAP2, ERVMER34-1, F10, F11, F12, F13A1, F13B, F2, F5, F7, F8, F9, FAM177A1, FAM3B, FAP, FAS, FCER2, FCGR3A, FCMR, FCN2, FCN3, FCRL5, FGA, FGB, FGL2, FLT1, FOLR1, FST, FUCA2, GAS6, GDF15, GDF2, GHR, GPI, GPLD1, GSN, HABP2, HGFAC, HP, HPR, HRG, HTRA1, HYAL1, IFNAR2, IGFALS, IGFBP1, IGFBP2, IGFBP3, IGFBP4, IGFBP5, IGFBP6, IGFBP7, IGLL1, IGLL5, IL16, IL18BP, IL1R1, IL1R2, IL1RAP, IL33R, IL4R, IL6ST, INHBA, INHBC, INHBE, ITIH1, ITIH2, ITIH3, ITIH4, JCHAIN, KLKB1, KNG1, LBP, LCAT, LEP, LEPR, LGALS3, LGALS3BP, LILRA2, LIPC, LIPG, LPL, LRG1, LYZ, MAN2B2, MASP2, MBL2, MDK, MET, MFGE8, MIF, MMP9, MYDGF, NAMPT, NELL2, NPTX2, NUCB1, OIT3, ORM1, ORM2, PCSK1N, PCSK9, PDGFA, PDGFB, PDGFD, PGLYRP1, PI16, PKDCC, PLA2R1, PLAT, PLG, PLTP, PON1, PON3, PPIA, PPIB, PRL, PROC, PROS1, PROZ, PRSS23, PRTN3, PTN, PTX3, RARRES2, RBP4, RETN, RNASE4, S100A12, S100A9, SAA2, SCG2, SCG5, SCUBE2, SCUBE3, SDC1, SEMA3F, SEMA3G, SERPINA10, SERPINA3, SERPINA4, SERPINA5, SERPINA6, SERPINA7, SERPINC1, SERPINE1, SERPINF1, SERPINF2, SERPING1, SHBG, SMPDL3B, SOD3, SPARC, SPINT1, SPOCK2, SPON1, SPON2, SPP2, TCN1, TCN2, TF, TFPI, TFRC, TGFB1, TGFBI, TGFBR3, THSD7A, TNFRSF1A, TNFRSF1B, VCAN, VEGFC, VEGFD, VTN, VWF, XYLT1, XYLT2

Column: 41467_2021_21754_MOESM11_ESM.xlsx-PC_substrates-Gene_name
Caption: space, substrate candidates for specific proteases (Fig. 6a). We used as a reference the 71**8**  Supplementary Data 8
Genes (265): A1BG, A2M, ACE, ACE2, ACP3, ADA2, ADAMTS13, ADGRG1, ADIPOQ, ADM, AFM, AFP, AGT, AHSG, AMBP, AMH, ANGPT2, ANGPTL1, ANGPTL2, ANGPTL3, ANGPTL4, ANGPTL6, ANGPTL8, ANXA2, APCS, APOB, APOD, APOF, APOH, APOM, ATRN, AZGP1, AZU1, BCHE, BGLAP, BMP10, BMP6, BTD, C16orf89, C1QA, C1R, C1RL, C1S, C2, C3, C4BPA, C5, C6, C7, C8A, C8B, C8G, C9, CCDC126, CCL21, CCN3, CD163, CD55, CD5L, CD6, CFB, CFD, CFH, CFHR3, CFHR4, CFHR5, CFI, CFP, CLU, COLEC10, COLEC11, CP, CPB2, CPN1, CPN2, CPQ, CREG1, CRHBP, CRP, CSF1, CSF2RA, CTSB, CTSD, CTSW, CXCL16, EFNA1, EGFR, ELANE, ENTPD6, ERAP2, ERVMER34-1, F10, F11, F12, F13A1, F13B, F2, F5, F7, F8, FAM177A1, FAM3B, FAP, FAS, FCER2, FCGR3A, FCMR, FCN2, FCN3, FCRL5, FETUB, FGA, FGB, FGFBP2, FGG, FGL1, FGL2, FLT1, FOLR3, FST, FSTL1, GAS6, GDF11, GDF15, GDF2, GHRL, GPI, GPLD1, GRN, GSN, HABP2, HAMP, HGFAC, HRG, HTRA1, HYAL1, IFNAR2, IGF1, IGF2, IGFALS, IGFBP2, IGFBP3, IGFBP4, IGFBP5, IGFBP6, IGFBP7, IGLL1, IGLL5, IL16, IL18BP, IL1R1, IL1RAP, IL33R, IL4R, IL6ST, INHBA, INHBC, INHBE, ITIH1, ITIH2, ITIH3, ITIH4, JAM3, JCHAIN, KNG1, LBP, LEAP2, LEPR, LGALS3BP, LILRA2, LIPC, LIPG, LPL, LRG1, MAN2B2, MASP1, MBL2, MDK, MET, MFGE8, MGP, MIF, MMP9, NAMPT, NELL2, NPTX2, NUCB1, OIT3, ORM1, PCSK1N, PCSK9, PDGFA, PDGFB, PDGFD, PGLYRP1, PGLYRP2, PI16, PKDCC, PLA2G7, PLA2R1, PLAT, PLAU, PLG, PLTP, PROC, PROS1, PROZ, PRSS23, PRTN3, PTX3, RARRES2, RETN, RNASE2, RNASET2, SAA2, SCG2, SCG5, SCUBE1, SCUBE2, SCUBE3, SDC1, SEMA3F, SEMA3G, SERPINA1, SERPINA10, SERPINA11, SERPINA3, SERPINA4, SERPINA6, SERPINC1, SERPIND1, SERPINE1, SERPINF1, SERPINF2, SERPING1, SHBG, SLAMF1, SOD3, SPINT1, SPON1, SPON2, SPP1, SPP2, ST6GAL1, TCN1, TCN2, TF, TFPI, TFRC, TGFB1, TGFBI, THSD7A, TIMP1, TNFRSF1B, TNFSF13, TNFSF13B, VCAN, VEGFC, VEGFD, VGF, VMO1, VTN, VWF, XYLT1, XYLT2

Column: 41467_2021_21754_MOESM11_ESM.xlsx-PLG_substrates-Gene_name
Caption: space, substrate candidates for specific proteases (Fig. 6a). We used as a reference the 71**8**  Supplementary Data 8
Genes (258): A2M, ACE, ACE2, ACP3, ADAMTS13, ADGRG1, ADIPOQ, AFM, AFP, AGT, ANGPT2, ANGPTL1, ANGPTL2, ANGPTL3, ANGPTL4, ANGPTL6, ANXA2, APOA2, APOA5, APOB, APOC1, APOD, APOF, APOH, APOL1, APOM, ATRN, AZGP1, BCHE, BMP10, BMP6, BTD, C16orf89, C1QA, C1QB, C1QTNF3, C1R, C1RL, C1S, C2, C3, C4BPA, C4BPB, C5, C6, C7, C8A, C8B, C8G, C9, CCL16, CCN3, CD14, CD40, CD55, CD6, CETP, CFB, CFH, CFHR3, CFHR4, CFHR5, CFI, CFP, CHI3L1, CHI3L2, CHIT1, CLEC3B, CLU, COLEC10, COLEC11, CP, CPN1, CPN2, CPQ, CSF2RA, CST3, CTSD, CTSW, EGFR, ELANE, ENTPD5, ENTPD6, ERAP1, ERAP2, ERVMER34-1, F10, F11, F12, F13A1, F13B, F2, F5, F7, F8, F9, FAM177A1, FAM3B, FAP, FAS, FCN2, FCN3, FCRL5, FETUB, FGA, FGB, FGFBP2, FGG, FGL1, FGL2, FLT1, FSTL1, FUCA2, GAS6, GC, GDF15, GDF2, GH1, GHR, GPI, GPLD1, GSN, HABP2, HP, HPR, HPX, HRG, HTRA1, HYAL1, IFNAR2, IGF1, IGF2, IGFALS, IGFBP1, IGFBP3, IGFBP4, IGFBP6, IL16, IL1R1, IL1R2, IL1RAP, IL33R, IL4R, IL6ST, INHBA, INHBC, INHBE, ITIH1, ITIH2, ITIH3, ITIH4, JAM3, KLKB1, KNG1, LBP, LCAT, LEP, LEPR, LGALS3, LGALS3BP, LILRA2, LIPC, LIPG, LPL, LRG1, LY96, MAN2B2, MASP1, MASP2, MBL2, MDK, MET, MFGE8, MMP9, MYDGF, MZB1, NELL2, NPC2, NPPA, NPTX2, NUCB1, ORM1, ORM2, PCSK1N, PDGFA, PDGFB, PDGFD, PF4V1, PGLYRP1, PGLYRP2, PI16, PLA2G7, PLA2R1, PLAT, PLAU, PLG, PON1, PON2, PON3, PPBP, PPIA, PPIB, PRL, PROC, PROS1, PROZ, PTGDS, PTN, PTX3, RARRES2, RBP4, RETN, S100A12, S100A9, SCG2, SCG5, SCUBE1, SCUBE2, SCUBE3, SDC1, SEMA3F, SEMA3G, SERPINA1, SERPINA10, SERPINA3, SERPINA4, SERPINA5, SERPINA7, SERPINC1, SERPIND1, SERPINE1, SERPINF1, SERPINF2, SERPING1, SHBG, SMPDL3B, SPARC, SPINT1, SPON1, SPP1, ST6GAL1, TCN1, TF, TFRC, TGFB1, TGFBI, TGFBR3, THSD7A, TIMP1, TNFRSF1A, TNFSF13B, VCAN, VEGFC, VEGFD, VGF, VWF, XYLT1, XYLT2

Column: 41467_2021_21754_MOESM4_ESM.xlsx-Proteases_included_in_the_study-Gene_name
Caption: activated protein C (aPC) and plasmin (PLG); for gene name conversion see Supplementary Data **1**  Supplementary Data 1
Genes (7): F10, F11, F2, F7, F9, PLG, PROC

Column: 41467_2021_21754_MOESM14_ESM.xlsx-Figure_6J-Names
Genes (41): C1R, C1RL, C1S, C2, CFB, CFD, CFI, CMA1, ELANE, F10, F11, F12, F2, F7, F9, FAP, GZMA, GZMB, GZMH, GZMK, GZMM, HABP2, HGFAC, HTRA1, KLK15, KLKB1, LPA, MASP1, MASP2, PCSK5, PCSK9, PLAT, PLAU, PLG, PROC, PRSS23, PRSS33, PRSS57, PRTN3, TPSAB1, TPSB2

Column: 41467_2021_21754_MOESM14_ESM.xlsx-Figure_6K-Int_A_gene_name
Genes (16): ALB, F10, F11, F2, F3, F7, F9, FGA, FN1, KNG1, PF4, PLAT, PLG, PROC, SERPINA5, SPP1

Column: 41467_2021_21754_MOESM14_ESM.xlsx-Figure_6K-Int_B_gene_name
Genes (53): A2M, ADAMTS13, AMH, APOH, BDNF, BGLAP, C3, C5, C7, C9, CCL14, CP, CPB2, CPN1, CPN2, CRELD2, F10, F11, F13A1, F2, F3, F5, F7, F8, F9, FGA, FGB, FGG, HGF, IGFBP3, IGFBP5, KNG1, PI3, PLAT, PLAU, PLG, PRL, PROC, PROS1, RARRES2, SDC1, SDC4, SERPINA5, SERPINC1, SERPIND1, SERPINE1, SERPINF2, SERPING1, SPARC, SPP1, TFPI, VEGFD, VTN
